Paper: PMC9329103
Gene lists read by software from the paper's tables and supplementary files (Rummagene). Names were converted to human gene symbols, whatever the organism studied; row order is not kept.

Column: cpn-20-3-462.nxml--Illumina_gene_annotation
Caption: The top 20 differentially methylated sites with the lowest FDR values are presented in **Table 2**  Top 20 differentially methylated CpG sites associated with recent onset psychosisACIN1PDCD10; SERPINI1ETFA;TYRO3PRNF31;PSME2GNASNUMBLHIST1H4JZNF668SSRP1MARCH1; ANP32CANKRD13BATG4BHIST1H4KCDKN2A; CDKN2B-AS1FKBP2IGF2BP2METTL16
Genes (12): ACIN1, ANKRD13B, ATG4B, FKBP2, GNAS, H4C11, H4C12, IGF2BP2, METTL16, NUMBL, SSRP1, ZNF668
